Gene lists read by software from the paper's tables and supplementary files (Rummagene). Names were converted to human gene symbols, whatever the organism studied; row order is not kept.

Genes (7): GLUD1 ALDH2 ATP5F1B PRDX3 ATP5F1A DLST ETFB
Column: pone.0087715.s008.doc-0-gene
Caption: mitochondrial matrix proteins, two inner mitochondrial membrane proteins and three peroxisomal proteins (Table 1; **Table S2**)  LC-MS/MS analyses of the GCDH affinity chromatography elution fraction identifying mitochondrial and non-mitochondrial proteins. (DOC)  Click here for additional data file

Paper: PMC3912011
